Paper: PMC8742331
Gene lists read by software from the paper's tables and supplementary files (Rummagene). Names were converted to human gene symbols, whatever the organism studied; row order is not kept.

Column: 12915_2021_1219_MOESM1_ESM.docx-0-gene
Caption: 7-day treatment and blood was evident in the feces, but they quickly recovered (Fig **S1**)  Additional File 1: Tables S1-S3. Figures S1-S6. Table S1. Genes associated with women’s methylation which correlated with mice expression. Table S2. Primers list (mice). Table S3. Primers list (human). Fig. S1. Weight change in DSS treated and control mice. Fig. S2. Pathway analysis of differentially expressed genes in mice ovaries. Fig. S3. Human Methylation analysis. Fig. S4. Differential SRD5A1 methylation. Fig. S5. Positive controls for steroid treatments in KK-1 cells. Fig. S6. Schematic illustration of the core biological pathways
Genes (10): SND1, PKIB, SCLT1, KDM1A, CEP44, REV3L, UBR5, FYB1, ZBTB38, GIGYF2

Column: 12915_2021_1219_MOESM1_ESM.docx-2-Gene_Name
Genes (9): SRD5A1, AKAP10, GAREM2, FAM120B, FZD1, FMNL1, RUNX3, PKIB, RASAL3
